Gene lists read by software from the paper's tables and supplementary files (Rummagene). Names were converted to human gene symbols, whatever the organism studied; row order is not kept.

Genes (101): MRPS30, MRPL21, MRPL57, MRPS9, MRPS2, SARS2, RARS2, MRPS24, MRPS23, MRPL2, MRPS10, TUFM, MRPL44, MRPL35, MRPL39, MTIF3, MRPL37, LARS2, MRPS27, MRPS18B, MRPL1, MRPL41, MRPL28, MRPL18, MRPS31, MRPL38, MRPL23, HARS1, NDUFA7, MRPS14, MTRF1, EARS2, PTCD3, MRPL20, MRPS15, GADD45GIP1, FASTKD2, CHCHD1, MRPS25, MRPL32, MRPL49, MRPS5, MRPL27, MRPS12, MRPL51, QRSL1, MRPL22, MRPL19, MRPS6, MTG1, MRPS16, AARS2, YARS2, NOA1, MRPL17, MRPS18A, GATB, MRPS21, MRPL55, TSFM, MRPS26, IARS2, MRPS7, MRPS35, MRPL33, MRPL34, MRPS28, MRPL15, MRPL48, MRPS11, GATC, MRPL12, TARS2, MRPL45, MRPL3, MRPL53, MTIF2, MRPS34, MRPL40, MRPL16, DARS2, MRPS33, MRPL9, GFM1, MRPS22, MRPL30, MRPL11, DAP3, GFM2, MRPL46, MRPL24, MRPL10, MRPL58, MRPL14, MRPL13, MTRF1L, MRPL47, MRPL4, MRPL43, MRPL50, MRPL54
Column: pnas.2533505123.sd05.xlsx-5c-Gene_names

Genes (81): NDUFS7, C2orf69, NDUFB4, ATP5F1A, ATP5F1C, NDUFAB1, NDUFS5, NDUFB8, NDUFS2, NDUFV3, MSH2, NIPSNAP2, UQCRQ, BID, UQCRC2, COX4I1, ATP5PO, STOML2, UQCRFS1, NDUFV1, ATP5PD, NDUFS6, ATP5F1B, NDUFS8, COX7A2L, NDUFAF1, ATP5MG, ATP5ME, COA6, NDUFV2, COX7A2, COXFA4, MT-CO1, NDUFB3, NDUFA8, TEFM, NDUFA7, NDUFA13, MT-CO2, NDUFB6, NDUFB7, NDUFB10, UQCRB, COX5A, MT-ND4, NDUFB5, NDUFB9, UQCRC1, NDUFS4, NDUFA11, NDUFA5, QTGAL, NDUFS1, COX6C, NDUFA9, COX5B, COX7C, NDUFA12, ATP5F1E, COX15, ATP5PF, DLD, SDHB, CYCS, UQCRH, ATP5F1D, NDUFS3, SDHA, FXN, COQ9, NDUFB11, NDUFA10, COX6B1, NDUFC2, ATP5PB, DGUOK, NDUFA2, NDUFA6, ATP5MF, CYC1, UQCR10
Column: pnas.2533505123.sd05.xlsx-5d-Gene_names

Genes (105): MRPL24, MRPL38, MRPL34, MRPL54, MRPL43, SARS2, HARS1, MRPL28, MRPL39, NOA1, WARS2, MRPL49, MRPL50, MRPL22, MRPL46, MRPL20, MRPL12, MRPS25, MRPL55, MRPL4, MTIF3, MRPS2, EARS2, MRPS23, MTRF1, GADD45GIP1, MRPL53, FASTKD2, MRPL19, MRPL30, MRPS16, MRPS35, MRPS26, LARS2, MRPL15, MRPS28, MRPL2, MRPS34, DAP3, MRPL44, MRPS22, DARS2, MRPS10, MRPL11, MRPS15, MRPL1, MRPS31, AARS2, MRPL57, MRPL9, MRPS6, MRPL37, GFM1, MRPS12, GFM2, MRPL45, MRPS27, TSFM, MRPL51, TARS2, MRPL3, MRPS24, MRPS7, MRPL40, QRSL1, MRPL16, MRPL35, MRPL23, AURKAIP1, MRPL13, MRPS9, MRPL47, MRPS30, GATC, IARS2, MTG1, MRPL33, MTIF2, MRPL21, GATB, MRPL17, TUFM, MRPL14, CHCHD1, MTRF1L, MRPS21, MRPL42, NDUFA7, MRPS5, MRPS11, PTCD3, MRPL27, RARS2, MRPL18, MRPS18A, MRPL32, MRPS14, MRPL52, YARS2, MRPS33, MRPL48, MRPL58, MRPL41, MRPS18B, MRPL10
Column: pnas.2533505123.sd05.xlsx-5e-Gene_names

Genes (91): ATP5MG, UQCRH, COX6B1, COXFA4, NDUFA13, COX6A1, NDUFV1, COX4I1, COX5B, MT-CYB, FXN, MT-ND6, NDUFS3, COX7C, NDUFB1, ATP5PD, STOML2, ATP5F1D, CHCHD10, NDUFV3, CYCS, COX7A2, COX15, TEFM, NDUFA9, NDUFS5, NDUFB11, UQCR10, C2orf69, BID, NDUFA2, MSH2, NDUFA12, COA6, COQ9, NDUFA11, NDUFS1, ATP5PF, DGUOK, NDUFAF1, NDUFS8, SDHA, SDHB, MT-ATP8, NDUFS2, DLD, ATP5MF, NDUFC2, NIPSNAP2, CYC1, COX5A, NDUFS7, NDUFA6, COX7B, UQCRFS1, ATP5ME, ATP5PO, ATP5F1E, COX7A2L, NDUFAB1, NDUFB7, MT-ND2, NDUFB6, NDUFV2, ATP5PB, MT-CO2, NDUFA5, COX8A, COX6C, NDUFA8, NDUFS4, QTGAL, UQCRQ, NDUFS6, NDUFA10, MT-CO1, ATP5F1A, NDUFB10, NDUFB9, MT-ND4, UQCRB, NDUFB5, UQCRC2, NDUFB4, NDUFB3, NDUFB8, SDHC, ATP5F1C, NDUFA7, UQCRC1, ATP5F1B
Column: pnas.2533505123.sd05.xlsx-5f-node

Genes (16): NEDD4L, CPT1A, ITPK1, VAMP4, RTN4IP1, HNRNPM, SGPL1, TPM1, HNRNPDL, WWC3, PFDN6, PRELID3B, SH3PXD2A, RAB6A, TASOR, SRRM1
Column: pnas.2533505123.sd07.xlsx-Sheet1-Supplementary_Data_7_The_top_10_cumulative_rankings_of_PISA_and_ProTargetMiner_for_CK_and_CKD-4

Genes (56): DNAJB4, HSPA1A, DDIT4, TXNRD1, BTG2, HSPD1, NQO1, RPLP0, ATF6, UFC1, GUSB, HSPA1B, YARS1, B2M, SOD1, RBM42, DDIT3, WARS1, CHMP4B, HSPA4L, IER5, PIGT, PSMB1, GCLC, SQSTM1, ATF4, CLU, HNRNPK, PPP1R15A, ANAPC5, PRDX1, SUMO1, SUPT6H, GSR, HSP90AA1, DNAJB1, BAG3, MRPL9, TXN, ME1, GCLM, TRIB3, ATF3, SERPINH1, UBE2D3, THRAP3, EIF4H, RNF181, RPL13, HSPH1, CARS1, SOD2, GADD45A, CEBPB, SSBP1, HSPB1
Column: pnas.2533505123.sd08.xlsx-Sheet1-Supplementary_Data_8_ISR_gene_list

Paper: PMC13167762
